Paper: PMC6904408
Source: Rummagene, which extracts columns of genes from supplementary tables. Genes are given as human symbols even where the study used another organism, and not in the table's order.

Column: 467_2008_Article_1051.nxml--Gene
Caption: With an estimated [**1**]  Principle genes involved in familial nephrotic syndrome and in associated syndromesNPHS1NPHS2PLCE1WT1ACTN4TRPC6CD2APSMARCAL1LAMB2COQ2PDSS2SCARB2/LIMP2
Genes (11): TRPC6 NPHS2 WT1 PDSS2 ACTN4 NPHS1 PLCE1 COQ2 LAMB2 CD2AP SMARCAL1
